Paper: PMC2481494
Source: Rummagene, which extracts columns of genes from supplementary tables. Genes are given as human symbols even where the study used another organism, and not in the table's order.

Column: bcr2098.nxml--Gene; bcr2098.nxml--Unnamed_0
Caption: breast cancer group showed less frequent methylation of APC, GSTP1, RASSF1A, and TWIST (Table **11**)  Comparison of primary tumor gene methylation status relative to double-negative breast cancers versus cancers expressing either ER or HER2/neuRASSF1ACCND2GSTP1TWISTAPCNES1RARβ2CDH1
Genes (7): APC, CCND2, CDH1, GSTP1, KLK10, RASSF1, TWIST1
